Paper: PMC11258107
Source: Rummagene, which extracts columns of genes from supplementary tables. Genes are given as human symbols even where the study used another organism, and not in the table's order.

Column: 12672_2024_Article_1148.nxml-Table_3-Gene_symbol
Genes (5): TRA2A SRSF6 RBM39 HNRNPL HNRNPH1

Column: 12672_2024_1148_MOESM1_ESM.xls-Sheet1-Gene_symbol
Genes (234): ZBTB38 ASCL2 UBASH3B SLC25A37 SEMA5A TRIB2 RHOF ZCCHC2 GNLY ENPP3 VANGL2 TFF2 FOXP2 NOX1 HNRNPH1 CYP39A1 CDC42EP1 IL1RN TFCP2L1 VAV3 RUBCNL A1CF RPL22L1 LRRC19 GPR15LG MUC20 CTTNBP2 GPSM2 SLC6A6 ATP9A TYMS PDK3 HSPA4L MTA2 PRELID3B PRDM16 LAG3 CXCL14 PDE10A FAM3D CFTR TNNT1 SYK ASPH CCDC68 AOC1 RBM39 NKG7 ENO2 TMEM176B CARMIL1 TMEM106B MTERF1 MLH1 CADPS CHAC2 UQCRC2 DNAH14 BCL11A TMEM176A RNLS PLK2 GRM8 ZFAND6 RASGEF1B ADGRG6 ACE2 GGT7 STRN3 HPSE MBD1 HNRNPL NSD1 PPARA XPNPEP2 RIT1 GALNT6 RAP2A SBNO1 CBX5 ACSL6 TNRC6B TIGD4 RPS6KA6 XRCC5 MAN2A1 TCF7 OXGR1 MSH4 TFAP2A EBP CDHR1 RASSF3 ATP10B TSPAN6 SPIN3 ULBP2 THRAP3 ANKH AIF1L FARP1 ZNF652 VSIG10L LYG1 ITCH CRIP1 DACH1 MAPK12 SATB1 ANP32E BOD1L1 GJB5 FABP1 KRT23 NME7 SUPT20H MARCKS DDX27 ZNF662 QPRT DUSP4 SLC9A7 BAG4 HOXC6 PTPRO GMEB1 TXNDC9 TNNC2 SHANK2 FBXL16 CAB39L GBP5 SESN1 USF1 OXCT1 ZBTB20 APCDD1 ZNF148 ETV5 TRIM7 SREBF1 GSTA4 GPR143 KANSL1 AK2 LRRC2 CDC42SE1 PGGT1B HSPH1 TNFSF9 PRLR RNF43 HSD17B1 POFUT1 MTG2 FAXDC2 TINAG CASP2 EIF5A ZNF785 SERP2 CITED1 PCMTD1 SRSF6 PPP1CB PTGS2 MGA RSPH1 DNAAF3 FSCN1 SHROOM4 RBM6 SLC35D3 PLA2G4A ZFP36L2 IYD AXIN2 HS3ST3B1 JAK2 CCL8 MAP3K6 LAPTM4B CHRM3 ID1 RPL15 MYRIP BAG2 GZMA ABAT GATAD1 NKD1 AMFR INO80D SEC22B CPE PNMA2 SLC22A3 TOB1 NUBPL PBX1 SLC2A12 ANXA10 GPX2 NR1I2 EPM2AIP1 IQGAP3 GUCY2C PRAC1 CYB5D1 ZMYM2 MUC12 NRP1 H2AJ ZNF827 RAB27B KRT7 MAPRE3 ERO1B PRR15 TRA2A EPDR1 GAS2L1 PXMP4 KLHL3 MEP1A SAMD12 IGF1R CDC42 TGFBI IHH PLCB4 SLC39A5 SET PTPRD
